Gene lists read by software from the paper's tables and supplementary files (Rummagene). Names were converted to human gene symbols, whatever the organism studied; row order is not kept.

Genes (11): ARSB BACH2 CA10 CDC73 DAB1 LTBP4 NCBP2L PLEKHM2 RPL41 SUMF1 TRIM69
Column: ijms-24-04279.nxml--lncRNA_Gene_Symbol

Paper: PMC10002095
